Paper: PMC4165712
Gene lists read by software from the paper's tables and supplementary files (Rummagene). Names were converted to human gene symbols, whatever the organism studied; row order is not kept.

Column: nihms587093.nxml--Gene
Caption: expression changes in the DPCP reactions, skin biopsies were also hybridized to Affymetrix HGU133 **2**  Top 10 down-regulated genes in DPCP day 3 and DPCP day 14 vs placebo samples(a) top down-regulated transcripts at day 3IL37ATP1A2GDF10SGCGMYOCVITDPP6THRSPDLG2FIBIN(b) top down-regulated transcripts at day 14WIF1GALNTL2RBP4BTCLEPTNMDMUC7IL17DSPINK1
Genes (19): MUC7, RBP4, TNMD, THRSP, MYOC, GALNT15, DPP6, WIF1, FIBIN, SPINK1, BTC, GDF10, IL17D, DLG2, LEP, ATP1A2, VIT, IL37, SGCG
